Gene lists read by software from the paper's tables and supplementary files (Rummagene). Names were converted to human gene symbols, whatever the organism studied; row order is not kept.

Genes (24): DNASE1L1, KRT13, PNPLA6, ZNF211, TMLHE, ZNF558, PCDHB4, KIR2DL4, LCE1D, PCDHGA8, PRAF2, ZNF439, SLC38A5, ZNF263, WFDC6, GAGE2A, VPS13D, ATP2B3, TPSB2, NAPSA, TBC1D26, UGT1A3, ZNF284, ZNF83
Column: pone.0173723.s006.xlsx-C_CD34_AML_A-Unnamed_42
Caption: **S5 Table**  dLOCKs.This file contains ten tables labeled A–J.(XLSX)  Click here for additional data file

Genes (15): PET100, FLNA, KCNC3, PCDHGC3, ZNF808, ZNF17, ZNF763, OR7G1, KRTAP12-4, EBP, TFE3, KPLCE, PCDHAC2, PRAMEF11, KRT19
Column: pone.0173723.s006.xlsx-C_CD34_AML_A-Unnamed_45
Caption: **S5 Table**  dLOCKs.This file contains ten tables labeled A–J.(XLSX)  Click here for additional data file

Genes (13): GATA1, PCDHGC4, ZSCAN32, ZSCAN1, ZNF878, LCE6A, SSX4B, GDI1, KIR3DL1, ZNF578, KRTAP10-9, PCDHB12, AADACL3
Column: pone.0173723.s006.xlsx-C_CD34_AML_A-Unnamed_48
Caption: **S5 Table**  dLOCKs.This file contains ten tables labeled A–J.(XLSX)  Click here for additional data file

Genes (13): TBC1D25, FAM3A, ZNF814, ZNF816-ZNF321P, XAB2, KRTAP10-8, PCDHGC5, KPRP, KCND1, KIR3DL2, KRT33B, PCDHB11, OR2C1
Column: pone.0173723.s006.xlsx-C_CD34_AML_A-Unnamed_51
Caption: **S5 Table**  dLOCKs.This file contains ten tables labeled A–J.(XLSX)  Click here for additional data file

Genes (9): PCDHGA2, PCDHAC1, LCE1F, KRTAP10-7, KIR3DL3, PORCN, CCDC22, ZNF766, KRTAP29-1
Column: pone.0173723.s006.xlsx-C_CD34_AML_A-Unnamed_54
Caption: **S5 Table**  dLOCKs.This file contains ten tables labeled A–J.(XLSX)  Click here for additional data file

Genes (7): SLC35A2, PCDHB15, ZNF530, WDR13, PCDHGA1, ZNF28, KRTAP10-5
Column: pone.0173723.s006.xlsx-C_CD34_AML_A-Unnamed_60
Caption: **S5 Table**  dLOCKs.This file contains ten tables labeled A–J.(XLSX)  Click here for additional data file

Genes (5): ZNF544, SUV39H1, KRTAP10-4, PCDHB14, PCDHGA6
Column: pone.0173723.s006.xlsx-C_CD34_AML_A-Unnamed_63
Caption: **S5 Table**  dLOCKs.This file contains ten tables labeled A–J.(XLSX)  Click here for additional data file

Genes (6): VN1R4, ZNF749, PCDHGA7, PCDHB16, GRIPAP1, KRTAP10-3
Column: pone.0173723.s006.xlsx-C_CD34_AML_A-Unnamed_66
Caption: **S5 Table**  dLOCKs.This file contains ten tables labeled A–J.(XLSX)  Click here for additional data file

Genes (6): KRTAP10-2, PCDHB10, WAS, ZNF765, PCDHGA4, ZIK1
Column: pone.0173723.s006.xlsx-C_CD34_AML_A-Unnamed_69
Caption: **S5 Table**  dLOCKs.This file contains ten tables labeled A–J.(XLSX)  Click here for additional data file

Genes (6): KRTAP10-1, ZNF264, DIO3, PCDHGA5, MAGIX, PCDHA10
Column: pone.0173723.s006.xlsx-C_CD34_AML_A-Unnamed_72
Caption: **S5 Table**  dLOCKs.This file contains ten tables labeled A–J.(XLSX)  Click here for additional data file

Genes (5): KRTAP10-6, TAF7, PCSK1N, PCDHA11, VN1R1
Column: pone.0173723.s006.xlsx-C_CD34_AML_A-Unnamed_75
Caption: **S5 Table**  dLOCKs.This file contains ten tables labeled A–J.(XLSX)  Click here for additional data file

Genes (1356): SLC13A2, ACACA, HIVEP3, BICD1, ANKRD31, CRB1, SASH1, ATIC, MLLT10, NDP, LIN54, PSD3, SPRED2, PPDPFL, SLAMF1, EGFL6, FZD6, RYR3, ANK2, DYM, GPR149, DLG2, PLS3, LRRC4C, SLC39A12, PACRGL, GNAQ, ABTB3, PTPN21, HAUS6, CHL1, MCUB, DUSP16, TLCD4, TP53INP1, KITLG, FGF10, OTOL1, PDE1A, DBX2, TMEM200C, ZNF521, PLCB1, PSAT1, CDH2, NSUN7, PANK1, HMCN1, DAP, NBPF3, MAGEC1, BCAS3, SPATA16, GUCY1A1, SGPP2, ITGBL1, CDH12, PSG4, RAB3C, UBE3D, PEX5L, F5, GUCY1A2, DOCK5, KCTD8, MYB, BNC1, ADGRG2, PDZRN4, TAFA4, ARHGAP15, MPPED2, VGLL4, GNA12, SLC4A4, CHST9, CSGALNACT1, NRK, CD38, ASAP1, CNTNAP2, ADAM22, CPNE8, MAP7, SLC4A10, EPB41, NOX4, SERTM1, AGTR2, GLYATL2, TTC39C, UBLCP1, LRRFIP2, MSI2, ZNF704, TAB3, ITPR1, ROBO1, DUSP15, SGCZ, QRFPR, GRK3, THRB, PIK3C3, ABCA1, TRIM43B, TRAK1, OR51F1, MOB3C, CABLES1, RBMS1, BRDT, EBF1, PCDH19, PARD3B, PHLDB2, MTHFD1L, DROSHA, SLC10A1, MAGI2, NBEA, FOXP1, TEX2, DRAM1, RAD51B, SLC25A26, IPO11, ABCC5, NSUN3, ERI3, OR8D4, DACH2, ARHGAP18, DOCK9, CCDC171, MAPRE3, RAB11FIP1, EFHC1, PAQR9, IL12RB2, JAML, ANGPT1, GRIN3A, DPY19L2, URB1, MEMO1, IL20RA, FAM187B, RBMS3, GCNT2, FTMT, CRIM1, LHFPL6, KANK1, RIOX2, EFNB2, LAMA1, DOCK4, TMEM117, CNTLN, NRP2, NLN, GRAMD1B, GRM1, TLR4, OPHN1, RTN1, RALGPS1, APLNR, ANKS1B, SSR3, MBOAT2, GRIA3, SLC30A8, RERE, CDK14, MUSK, APP, ETV5, UST, CFAP96, SMIM43, MAP3K5, SP3, SGMS1, WWTR1, ARMCX2, LRRC8D, MAOB, TBC1D19, ZBTB44, HTR1B, CCDC150, GRB14, CCDC54, UCK2, SFXN1, CYP7B1, SATB2, SLC38A1, STK24, FCRL2, IQGAP2, TSSK1B, MET, SMARCAL1, INSYN2A, SHROOM4, ACVR1, SLFN12L, SHB, GAP43, EMCN, ETS2, STXBP6, DIP2B, PCCA, CHSY3, NYAP2, JAM3, CYFIP2, PRDM5, SORBS1, KLF12, LYSMD2, AFF2, ADGRL2, ENKUR, AGGF1, NR0B1, STPG2, HS2ST1, LRAT, SLC8A1, KCNQ5, AUTS2, TAB2, VEGFD, NDFIP1, TMCC3, TFAP2B, CAB39L, KLHL13, DPYSL2, RPGR, BMPR2, SCRN1, CEMIP2, RFPL4B, RNF150, DISP1, CHCHD3, ORC5, HCN1, CTXN3, PAG1, RXFP1, KCNJ2, AK5, ASB3, NPR3, MAP3K4, SYTL2, NOXRED1, RAD54L2, RAPGEF1, ADGRV1, CNGB3, GBA3, PRUNE2, FAM169A, COL14A1, CCN2, SPAG16, AAK1, CAMK2D, NAV2, CACHD1, NKAIN3, NR6A1, SYPL1, PIP4K2A, KRT28, LEPR, GARNL3, SLX4IP, CDK1, ACOT11, EML1, HAT1, NIBAN1, STARD9, RSU1, BTC, ST6GALNAC5, FAM168A, DSE, C1orf21, ALDH1A1, ESRRG, PRKCE, OR8B8, CADM2, SPTLC3, PPP3CA, CILK1, LEF1, FOXN4, RSPO2, NETO1, TENM3, EFNA5, CCDC15, CFAP251, IGF1R, NOL4, MATN2, PRKCH, AFM, RGS17, PDX1, BNC2, HEMGN, CLDN10, BRPF3, CNMD, DLEU7, MYH10, CFAP47, AKAP7, MCF2, PRKAR2B, THADA, EPHA4, WDFY2, MICU3, CA1, OLIG3, RFX4, RCL1, CNTN5, SLC35F1, HORMAD2, DKK2, ARB2A, TRERF1, ATXN1, LEKR1, HLF, TOP6BL, PRKCQ, COL4A4, LRIG3, ALDH5A1, CCDC70, ADAM19, LRCH1, HIVEP2, DLC1, STAC, INTS9, TRHR, PCDH7, CDIN1, TMEM268, FGF14, NPAS3, XIRP2, CDH8, TNFSF8, AFF3, MBOAT1, PARP12, TCF4, TLL1, SCML2, CRADD, TTLL11, DNAJC6, SPMIP3, SELL, SRPK2, TRPC3, LRIT3, BCL2, SLC12A1, ZBTB16, CMC1, MAGEA10, KDR, ANKEF1, OXER1, MYOZ2, MITF, HOXB1, GPR19, COL4A6, HTR4, ANXA3, SLC44A3, HAS2, TXLNB, ANO10, HACE1, TNIK, OXCT1, PLCH1, ZNF277, LGR5, ENOX1, LPAR3, CCDC81, SYNE1, FAF1, JADE3, DENND2C, MECOM, AAGAB, JMJD1C, ELOVL6, AKAP4, CYRIA, RIPOR2, CCNF, UNC5C, GGTA1, TMEFF1, WDR75, FMO5, ARHGAP6, FRMD5, RAB27A, PHF6, AR, BCAR3, PLAAT1, MGLL, TRPM3, SLC47A1, GPR34, FSCB, SH3D19, GBP2, CARD18, HK2, SEMA3C, PSTPIP2, EFCC1, MYO5C, SLC24A2, APBB2, PTK2, MAPRE2, MTFR1, METTL8, MYO16, ERG, RUNX2, FNIP2, ELAPOR2, CCDC85A, SAXO1, MAMDC2, EPB41L3, ZMAT4, ASB14, ZIC3, OAS1, SCAPER, ATP11C, AASDH, MPDZ, GORAB, DIAPH2, TENM2, ACE2, MAPK10, E2F7, STK33, TFDP2, DYNC2LI1, PAWR, CNTN4, GPM6A, ANKDD1B, KCNH5, CHD6, PAQR8, EPHA6, FAM117B, IL1RAP, SRGAP1, CHIC2, DAPK1, CTNNA3, OR10V1, ANKRD6, PPBP, KCTD16, SOX5, C6orf141, ACYP2, DNAI4, ELMO1, RAB27B, LEPROTL1, PAK3, PRKCB, SH3BGRL2, CSTF2T, FZD7, RGL1, CNBD1, IFT80, ATP2C1, MID1, FAXC, C6orf163, KCNJ8, NOX3, TBX18, AMOTL1, CEP85L, C1orf162, GRXCR1, SUMF1, STXBP1, LRP2, CACNA2D1, PUM3, B3GNT5, WDSUB1, PPP1R3B, WIPF1, EBLN1, C14orf39, L3MBTL3, PTH2R, GALNT13, SLC16A9, ANKS1A, ANXA4, GALNTL6, ZNF462, RBFOX2, WARS2, SSH2, ITGA2, SLC44A1, EXOC4, MTUS1, PLCB4, BABAM2, RNF121, SLC39A10, GPD2, KIAA0586, PELI2, WDFY3, UCP1, SOX2, CDKL5, JAKMIP2, ASXL3, MAN1A1, CMTM8, CREM, TRIO, SAMD5, ANXA13, STN1, MID2, MFAP3L, SHQ1, ICOS, NUP35, IL1R2, FRMD4B, SLC10A2, TMEFF2, NAT8, IL33, ADGRL3, ARHGAP25, FANCC, KIAA0825, CDON, TFAP2D, ENPP3, LRRN1, SNTB1, SH3PXD2A, AMMECR1, FPGT-TNNI3K, ARHGEF3, ZDHHC23, GAB2, ANKRD46, TPH1, ASCC3, LAMA4, DNAJC5B, CENPVL2, HDGFL1, VCL, GABRB2, GRAP2, CTDSPL, EYS, DOCK2, TBX22, UBE2E2, GPC6, IMPG2, ITGA1, TRAF3IP2, IGSF1, TMEM212, SLIT2, PARD3, MMAA, GRIK1, LPAR1, CNNM2, LRP1B, BATF, ANXA5, PKP4, ANOS1, KLHL6, VNN2, MALRD1, ELAPOR1, SLITRK2, MAP3K13, RALYL, VWA8, NAALADL2, CTTNBP2, RASAL2, TDRKH, DNAI1, NSMCE2, MRPS18A, ADAMTS5, TEC, CHMP4C, GLRA2, MRGPRX1, PCSK5, POFUT3, DSG1, DGKI, NINJ2, TBC1D22B, SLCO3A1, EFEMP1, ZNF474, BEND7, FNDC9, GRIA4, PIK3AP1, MAF, ARHGEF12, CBFA2T2, SPAG6, ONECUT1, KIZ, IFT88, MME, ENTHD1, STAMBP, SALL4, ERN1, HDDC2, CERS6, LIMCH1, EXOC6B, OR5M8, PRMT3, DENND1A, BRD10, EIF4E, FBN1, BICC1, PLXNC1, SYNE2, SMARCA1, TANC2, ARHGEF28, ETV1, DDX60, SPAG1, FRMPD4, GFOD1, VCX, KDM4C, HECTD3, MYOM1, KCNMA1, OPALIN, TTBK2, PRMT6, BPGM, RAPGEF5, TACR1, NKAIN2, FOXE1, PTPRZ1, EHBP1, ABRA, BCAT1, TRMT11, CELF2, RPS23, CHRM3, ROBO2, SOX3, FREM2, CDK6, SLC26A7, SMIM2, ATP1B1, FGF13, ITGA6, CTSC, CDKAL1, SORBS2, CHD7, NR3C2, CMTM7, AASS, CHST11, SYCP2L, SORL1, CPQ, PPP6R3, HNMT, SCN3A, PDE10A, MAP4, NRG1, BCL9, GRPR, DTNA, WDR19, PROM1, FAM135A, TMEM232, NBEAL1, TJP2, CHN2, SOX6, DAPP1, BMPR1B, HPGD, CLCA2, AFG1L, AFAP1L1, SH3RF1, ARGLU1, FSTL1, NELL2, LSAMP, ASB11, ZNF334, FHL2, LRP6, FAM114A1, FA2H, PHLPP1, SPTLC2, VPS13B, IL1RAPL2, TENM1, JAK1, TTLL6, KCND2, SLC15A3, PALLD, SNTG1, PFKM, TBC1D2B, KRT81, UGT2B15, PITX2, TMEM47, TMEM74, TPK1, BCL11A, SERPINE2, GNG12, TPD52, EDA2R, RGS3, ABCC1, SLC5A7, AKT3, FYN, MAML2, ANO6, ARL14, CCDC39, TNFRSF21, MAPKAP1, SNX3, SLC1A3, DTHD1, LRRC4, FARS2, OR4D9, AFF1, SAMD4A, DMRT1, VWF, CDC42SE2, PPP2R2B, NFIA, TAL2, ETNPPL, ALB, APOL3, SVEP1, RYBP, SPANXN1, TMEM108, EGLN3, CD274, MRTFB, FAM47B, TINAG, SPRING1, MAN1C1, MCC, PKD2, ABCA13, ST18, ASIC5, ERAP1, RHOBTB1, HDAC8, ANK3, CD109, KRTAP26-1, FBXL17, GRIP1, ID4, PKHD1, ABLIM1, KIF21A, BIRC3, FHIP1A, PLEKHA7, FLT1, ST8SIA1, OSBPL1A, NR5A2, OPRM1, CREB5, STIM1, SUSD6, FIGN, KLF7, MPP3, ATXN3L, PARVB, MDN1, MERTK, SYT16, E2F3, CAMK4, KIF13A, ASH1L, MFHAS1, SLMAP, TAF3, PTPRK, DOCK8, LRMDA, SGIP1, KCNMB1, FERMT2, ACTL7B, CDH10, CTNNAL1, IMPA1, SLC25A15, GRPEL2, MYBPC1, PYGL, EIF3H, CDH18, MCTP1, KCNA1, FAM13A, ATM, SLC43A3, BMP4, ORC3, LMO2, SYT13, GLIS1, MSR1, POU2AF2, CHRDL1, NFIB, XYLT1, KCNV1, BCAP29, COL8A1, FHDC1, NAV1, REPS2, SUCLG2, EPB41L2, BANK1, POF1B, ESR1, LY75, WDHD1, BCAS4, DIS3L2, ABCB1, MYO6, POLA1, HIBCH, FGF2, TRPC4, MCTP2, LYPD6, GOLIM4, GABRA2, XRCC5, SLC30A4, COL25A1, PPP1R1C, CA13, GULP1, LIN52, TRHDE, ATP8A1, LDB3, FOXB2, GADL1, GALNT5, ADAM28, PRKCA, NBAS, DMAC1, SOS1, PTPN22, SYT1, DMD, CLVS2, SMUG1, GRAMD2B, ALG6, MMD, MYO1B, INPP4B, TGFA, CX3CL1, TFCP2, DLGAP1, POM121L2, NELL1, ILRUN, PIK3R3, RBPMS, ARMC10, TNFRSF11B, TMEM231, PDE4D, P3H2, DOK6, SCD, POU6F2, SPDYC, RUNX1, NRCAM, USP54, GPR101, ABI3BP, SAMD8, GPC5, RAMAC, SYBU, CORIN, PPARG, NRXN1, CD44, CAMKMT, IMPACT, RIT2, COL12A1, TGFBR2, NMU, NKAPL, DOCK10, SOBP, NEB, LGI1, ALG13, BTN3A2, COG6, STX11, H4C7, PRSS1, NECAB1, BACH2, ABCA4, COA1, CDH6, PGM5, TMEM169, GRM8, PLPP3, VAV3, SIK3, ZDHHC2, ASTN2, TBL1XR1, PDE11A, NRXN3, JARID2, MORC1, INSL4, AGTR1, ZFPM2, CXADR, SV2C, OGN, CDH20, UBQLN1, DIAPH3, SSTR1, MACROD2, ARMC2, FBN2, SCAI, GPC3, CNTN1, EPM2A, MGST2, TSPAN7, EPDR1, STK39, CACNB2, OTOP1, TRNT1, PPM1H, PIP5K1B, BTBD9, ZNF407, TM2D1, C5orf22, FABP7, CARMIL1, TTC39B, MND1, TMEM245, DARS1, CCDC178, GNS, CIMIP6, SCML1, ILDR2, SH3BP5, SCP2, TET1, ZNF184, GPR158, TMTC2, C5orf63, MMP7, MSANTD4, ATG10, ANGPT2, MAST2, LMNTD1, KCNIP1, CLPB, PTPRD, UNC13B, LRBA, FRZB, SEMA6D, CPLANE1, SPIRE1, IGF2BP2, SCML4, KLHL3, ZSWIM2, GABBR2, DNM3, TNRC6B, PDE4B, LRRTM4, WT1, ARMC3, KAT6B, SIL1, CEP126, NANS, MAL2, MDGA2, FMNL2, PAPSS2, GXYLT1, EDN1, CTNNA1, MEIS1, GLRB, LRP2BP, FER1L6, SIGLEC15, DCHS2, ARHGEF38, FGD4, CACNA1D, FGF12, CNTN6, SLC9A7, FLRT2, ACTR5, ERBB4, MYSM1, SLAMF6, SPATS2L, DNAAF10, PRORP, CNTN3, SH3KBP1, CATSPERT, EXD2, FOXO3, LHFPL2, EIF5A2, KCNH8, SIDT1, HDGFL3, ZNF215, FHIT, CD200, GRID2, DCC, REEP1, SLC9A9, RANBP17, ARID1B, SCN8A, RCAN2, ADGRG6, ADGRF1, MEI4, FRRS1L, NPNT, PLOD2, LRRC28, EFHC2, VWC2, SCAND3, ZCCHC13, ANKRD26, ASPN, TMEM174, ALPK2, HABP4, AKAP6, CHN1, PLEKHB1, RTL4, LRRC69, NRSN1, GATA3, SIPA1L1, EYA4, DDAH1, ANO5, FASTKD3, FGD5, SLC38A11, CUBN, DEPTOR, OXR1, IL1RAPL1, SPTBN1, ANKRD44, AOPEP, PICALM, PRKD1, MIPEP, FAM184A, CEP120, AUH, MAST4, MYO5A, PPP1R12B, KREMEN1, PLXDC2, ELAVL4, TMEM200A, COLGALT2, CNTNAP4, GYPB, PREX2, RGS22, NCEH1, FRMPD1, DYNC1I1, ABCA6, PRDM6, DSG2, MYO3A, LAMB3, TBC1D12, DYTN, OSBPL3, TACR3, CPS1, CA8, LAMA3, UTRN, FOXA1, FRY, CDC20B, CFAP20DC, OR5B3, GIPC2, RHD, DEFB131A, PRKG1, ITGA9, EIF4G3, PEX14, MGAT4D, PLS1, PTPRA, TRANK1, IDO2, PLPPR4, CABCOCO1, ZNF692, NEURL1B, ANGPTL5, EEIG2, MAP2K5, MYPN, RARB, DLX5, ZHX3, HOXC11, PPP1R9A, RUNX1T1, MED30, SERPINB10, LINGO2, ZFAND5, ARHGAP17, TBC1D4, ANKH, FOXR2, DEUP1, ATF3, FRK, PAX5, TNFAIP8, DNAI3, PALMD, RNF125, PHGDH, MRPL48, DNAH8, CR1L, LTA4H, NKX3-2, MEIS2, GABRG2, TTC28, FAM81A, MAML3, PPFIBP1, FNBP1L, CDC14A, CERKL, SMYD3, GEM, STXBP5L, SNX31, UBASH3B, ADGB, NXPH2, ANKFN1, ADAMTS19, TANK, UVRAG, JCAD, CFAP206, FAM234B, ZNRF1, ENDOD1, DAAM1, B4GALT5, ATRNL1, TXN, MEI1, TRIM62, PLEKHM3, SSPN, ARHGAP24, TAFA2, SPATA12, RNF144B, USH2A, CRISP2, FAM181B, GJA1, SLC25A52, DDR2, SLC6A14, PEAK1, DST, SCG5, CLUL1, MMP16, GRIA1, MSH3, CCDC6, VEPH1, AK4, ZNF175, FLI1, ARHGAP21, STC1, ST3GAL3, SELENOP, TASP1, TOMM70, HSD17B12, NLGN1, LMO7, MBNL2, TIAM1, PLCL1, OR13C4, CDCA7L, PER3, DCDC1, IL15, RNLS, MB21D2, TOX, MFSD6, PPM1L, KLHL14, ABL1
Column: pone.0173723.s006.xlsx-D_AML_A_CD34-Gene
Caption: **S5 Table**  dLOCKs.This file contains ten tables labeled A–J.(XLSX)  Click here for additional data file

Genes (601): EPB41L4A, TNFRSF21, DMRT3, KCNIP4, EPN2, GCSAML, MCOLN3, CD44, LMO7, YIPF7, DCTN6, UAP1, PRSS48, CFAP97D1, GREM1, PAX3, B4GALT6, MLLT3, WDR72, TRPC6, TNFSF15, SLC13A3, BACH1, GAREM1, PCDH7, KANK1, GCNT1, ABHD5, DZIP1, NLGN1, DSG1, ACTL7A, CR1, TM2D1, TNFSF10, PRUNE2, ITPR2, IPCEF1, MED12L, COLEC12, PECR, RELN, TMEM178A, FOXP1, CFAP157, KIAA0825, CEP78, DUSP10, SMIM8, ERG28, MGAT5, OLA1, SARM1, PIR, ADNP, ARHGAP10, NHS, CCDC110, SYT9, CDO1, NALF1, PCDH8, HOMER2, OR8B12, GNG2, SULF1, SELE, WDR47, NCOA7, HAND1, HECW2, MCPH1, OR5B2, TMEM217, PLEKHH2, LNP1, ETV6, RHAG, TRIM43, AHI1, AGBL4, ELOVL5, OR5M9, ACTG2, PNMA2, ALG14, FSIP1, ZNF608, STXBP4, EXOC1, BCL7A, KRTAP19-4, FAM171B, SPATA7, OXNAD1, MAML3, GSX2, LYPD6B, TRAM2, PREX2, MLH1, RIC8B, GPR75-ASB3, GPAT2, DNAJB4, MYO1E, SNX25, NPAS3, DNAH11, CLNK, AFP, SAMD15, FREM3, GPX6, SLC25A16, DCC, RORA, NHSL1, SLC24A3, RFC1, C1QL3, TBXAS1, HENMT1, SLC2A2, BICC1, HELLS, CPVL, ENPP5, DPYD, PNPLA4, TAF4B, IGSF11, TNFRSF19, ANGPTL2, ATP6V1G1, EXT1, FN1, NR5A2, DCDC2, MCF2L2, C1QTNF7, DOCK1, PPFIBP1, OR10A2, SPMIP2, KICS2, SEC63, PIGK, CDH6, LAMA3, MAN2A1, SMCO4, ODAD2, SOD1, ARHGEF3, WWC2, TMEM170A, DDX53, PRKG1, OR2L13, PON1, ZBTB10, MRGPRX2, DMRT2, BTLA, OR4D6, MAOA, SOX30, CCDC191, ZNF385D, ZFP64, UBE2E2, PATJ, CRADD, LAMA4, MTSS1, IFRD1, MCC, PDCD1LG2, PGBD2, XIRP2, ESR2, CFAP44, LMX1A, POLQ, UGT2B17, ABLIM3, FAM110B, PPIC, TRIM55, LDLRAD4, BMS1, GCH1, KBTBD3, NCKAP1, ARHGEF26, MB21D2, USP35, NCKAP5, MLANA, ANKRD29, SLC25A12, PRSS16, PLIN2, KIF3B, KRT26, PDLIM1, SAMD12, NTNG1, SCHIP1, POGLUT3, CADPS2, PHKA2, PRPS2, PHOX2B, UMAD1, ADGRL2, GUSB, AIG1, TPD52L1, RBM20, DNM3, PRG4, OSBPL6, BCAS2, DLX6, TMEM156, ALKBH1, KLF8, GHR, AFAP1L1, PGAP4, FAM168A, NREP, DSG3, AMELX, C1D, OSBPL1A, CXCL5, GALNTL6, NSUN7, MPZL3, BMX, FXYD5, GPLD1, CDH17, FGF20, VWC2L, GSG1, PCDH19, WWC1, FMN1, PRCP, MINAR2, MMP20, GABRA1, ATP13A5, SPTBN2, CCDC148, ESRP1, DPT, LAPTM4B, SGCE, RHOH, IQGAP2, OR51G2, OR13C5, DNAH12, TCN1, TDRD1, GOLGA4, SMPDL3A, ME3, MYO5A, FXN, CRHBP, C4orf51, PLCXD2, YAP1, CLDN17, CPB1, ACACB, RAB22A, HS6ST2, PWWP3B, ASTN2, WIF1, GSTCD, TEX35, FOXG1, GCNT4, PALM2AKAP2, DUSP19, ADSS2, MPP7, PPP1R16B, NTF3, PLPPR5, NKX2-6, NSUN6, ABCG2, SBF2, GKAP1, SLC26A4, TMOD2, TADA1, CTNND2, TMEM14C, UTS2, SVIL, CENPVL1, ECM2, SETBP1, ASIC2, GPC6, NEUROD1, TIMP4, VPS41, LCP2, ICA1L, OR4F6, A2M, LRIG1, TLL2, CSNK1G3, ZNF165, DNAAF4, WDR59, GLUD2, CEP83, NDEL1, TTLL9, MAGEC3, MKNK1, MSL3, ARID5B, P2RX3, EHHADH, ADCYAP1, CCDC134, CENPP, TMEM237, WWOX, DAB2IP, TBX15, PRRX1, AGPAT4, NR2E1, ECE1, RASSF3, CLCN4, HMGCS2, MCOLN2, CYP39A1, DCLK2, MAGEB17, EDNRB, SLC35D4, STARD13, VCX3B, ZFAND1, PRR15, TRIM44, SERPINB2, TUFT1, PELI1, FBXW8, RCAN3, CFAP92, CLCA1, SLC8A3, SGIP1, ANKS6, PGM1, C8orf34, CRACD, CADM3, BST1, TMIGD3, GNRH1, GABRR3, PRTFDC1, HTATIP2, STK32A, FGF13, SLITRK2, PKP4, PLCB4, TMEM252, ZSCAN9, LRRTM2, ABCC9, TMEM128, SHTN1, INSYN2B, ZBTB20, CD34, RAB6A, LPP, FAM13A, BTN3A3, SLC16A10, C9orf72, SNAP25, PRKG2, BAMBI, DAOA, MELK, TMC1, CD6, RGPD4, ERGIC2, CEP128, PSG11, FCRL3, CLIC5, C1QTNF3, PLCXD3, KRT7, IL1R1, NDNF, MN1, CCL22, VSX2, MLIP, FAM229B, COQ3, IDO1, AKAIN1, PCDH9, MSRB3, ENPEP, YME1L1, PRELID3A, TPRKB, CSRP2, ANK2, EIF2B3, XXYLT1, PRDM11, SESN1, ISM1, NF1, CCDC146, DPP10, CFAP47, IL1RAPL2, STEAP1B, IL5RA, TRPM6, RBM24, OAZ3, KIAA2012, C6orf52, EGF, FAM3D, ABHD12B, FREM1, CD84, MYOZ1, SLC14A1, ST6GAL2, KIT, EVA1C, CYFIP2, ADGRA3, TSPAN5, ZNRF3, ELK3, CCDC6, TEK, COLEC10, SNTB1, BORCS5, NRXN1, MAGI2, CACNB2, ASAH2, LHFPL1, PEBP4, IFT70A, SIM1, ASB9, ZIC4, NKAIN3, NAV2, SLC1A2, H4C6, CAVIN4, OR5F1, ANK3, TLE4, TMEM171, GAB1, STX3, SDCCAG8, NAPEPLD, RNF20, NFATC2, CAPN6, PDE1A, TMEM163, MYO10, RGL1, CRIPTO3, FAM219A, CFAP95, FOXO1, TLCD4-RWDD3, SLC16A12, WNT2, ARHGAP29, ADIPOQ, ISL1, ENPP2, TLX3, TMEM245, TXNRD3, SH3GL2, APBB1IP, MAP3K7CL, AOAH, CABYR, ROBO3, TAFA1, CLEC14A, FRAS1, BMPR1A, LYRM7, ZNF510, THRB, GFRA1, SLC35A1, ENPP3, GRM7, ADAMTS1, CTXN2, NUDT16, SLC25A14, MMP10, MAP3K5, UCHL1, CTNNA3, BCL2L15, MTREX, TRPM3, PHACTR1, AZIN2, BNIP5, SAMD3, TNNI3K, NR1D2, ZDBF2, PDIA5, OTC, LY75-CD302, IL23R, GBP7, HOXD4, RHOBTB1, DCP1A, ATP7B, CLCN5, SLC17A4, TLK1, GARIN4, PLGRKT, ARHGEF33, SLFN12, FLNB, KATNAL1, NTAQ1, BTBD8, CASK, EPM2AIP1, HAAO, KIF1B, RBFOX2, PLXDC2, HLX, PDE10A, ZNF202, FAP, MYCT1, USP47, PDGFD, HAND2, FKBP14, POU6F1, CD109, ABCB4, CC2D2B, SYNPO2, PGPEP1L, DNAH7, HBD, STAB2, UTRN, SMAD3, TM4SF1, RHBDD1
Column: pone.0173723.s006.xlsx-D_AML_A_CD34-Gene_1
Caption: **S5 Table**  dLOCKs.This file contains ten tables labeled A–J.(XLSX)  Click here for additional data file

Genes (257): PHLDB3, SLC71A2, ELP1, DSC1, DAZAP2, PRXL2C, UBAC2, PEG10, SYNE2, PDZD2, ALG14, ACKR1, RIN2, CNKSR3, NPS, TNFRSF9, PALM2AKAP2, ANO2, AQP4, HMSD, GJB7, CENPP, HOXD1, FMN1, ARTN, CETN1, SMCO2, TNC, OCSTAMP, SPANXB1, ROR1, ABCC4, TSPAN7, CCL17, SLC25A24, C5orf52, KDM7A, TNFAIP3, POFUT1, DNA2, SLC46A1, MREG, RORA, KCNMA1, KLHL38, OR5AP2, ADRA1B, CXorf66, ZBTB14, ALDOB, PON3, ERICH3, MAGI1, MCM9, ZIC2, DCX, KIAA0319, THRB, OR51F2, MT2A, FLVCR2, LRRC30, TMTC1, HBG2, TXNRD3, NIPAL3, RAP1GDS1, CARMIL1, GZMA, RORB, ZIC1, SACK1D, MICAL2, RYR2, OLFM4, RRAGB, CLTRN, RCN1, BNC2, LRRC1, OR5AK2, PACRG, PBX3, SYN2, PLPP1, SOX5, ENPP1, OR4D10, RNF19A, SIGLEC5, BAALC, ELMO1, MRPS28, FGGY, FILIP1L, ZBED11, PNPLA1, CLRN1, OR13C2, MKX, ABCA9, OR10AG1, MAP2K6, CARD16, CRH, TANC1, ST6GALNAC3, VIPAS39, MYEF2, DGUOK, COBLL1, TMSB4X, HSD17B7, KIF5C, ADORA3, RASGRF2, MALT1, PITPNM2, ERG, RRH, ARAP2, PHKA2, S100Z, BTN3A1, GPX5, OR2B6, THBS1, ENOX2, MSANTD3-TMEFF1, EPG5, TMEM132A, SMOC1, DIO2, NOSTRIN, CMKLR2, CNN3, PRDX4, EXPH5, USP17L7, CXCR4, THNSL1, CC2D2B, GSAP, HMGA2, CYYR1, GBP4, DSG4, MEP1B, CDIN1, ATP13A4, RNFT2, SND1, SLC26A7, SERPINA7, PBX1, KCNJ15, DPP4, PRRG3, BNIP3L, C15orf40, GAD2, KRT86, EMP1, KCNIP4, TIPARP, RETREG1, NHS, VTI1A, TMEM14B, MRPL9, BLOC1S6, SENP1, ARMCX5, EPB41L4B, VAPB, ETS1, KRT27, PRSS23, OR10A5, RFTN1, CD58, MRLN, SLFN13, PDLIM3, EPHX4, TAF13, CGN, SELP, MAGED1, DPYSL3, GRIA4, ST6GAL1, NEK11, DOCK5, CPVL, JAZF1, CBR1, SNX24, ENO4, OR5B17, KCTD1, NR2F2, CHRNA9, RLN1, PTPN11, H4C5, C6, PF4, CFAP90, ZNF827, DDI1, LDLRAD3, GALNT10, CCPG1, DIAPH3, HS3ST1, OOSP1, VWA2, SEC22A, ERMP1, ROBO4, SLC10A5, COX6C, ST7, APBA1, MAGEC2, BLID, MYO3B, ALMS1, CDK15, GLYATL1, OR6T1, ZNF33B, TARS3, APOH, STMND1, OR2C3, PRG3, CHST5, VNN1, LDHAL6B, MTA3, PDPR, ADAMTSL1, PPP3R2, OR8B4, DNTT, DUSP3, MMP3, REG4, NEBL, AADAT, CNTNAP2, ZKSCAN4, ADAM23, IL17F, G0S2
Column: pone.0173723.s006.xlsx-D_AML_A_CD34-Gene_2
Caption: **S5 Table**  dLOCKs.This file contains ten tables labeled A–J.(XLSX)  Click here for additional data file

Genes (106): OR2M3, PRG2, GSPT2, HEPACAM, BTBD8, AFAP1L2, CELF2, SMAGP, PON2, PIERCE2, ESM1, ZP4, POLR3B, MMP12, HBG1, TNNI3K, KRT24, PCOLCE2, REPS2, MAPK13, TMEM161B, SPICE1, VKORC1L1, TMPO, CASP1, DKK3, OR4F15, PALM2AKAP2, APBB2, SP5, IQCJ-SCHIP1, HEY1, C11orf65, OVCH1, OR4D5, RLN2, RARS1, CMSS1, PTPN3, PRKN, OR5AS1, OR4D11, LYZL1, CAP2, TMSB15A, OR51S1, FBXO32, CD5, ATP9A, FGF14, USP17L2, ZNF572, TMEM167B, MSANTD3, SLC17A1, KRTAP24-1, MRLN, ZKSCAN8, OR5B12, MBOAT4, VCX2, H4C8, TRIM32, ADCY2, LPP, FOXI1, CNTN4, EXOC4, VAX1, CDC14B, OR10A4, RPH3A, ATP1A1, MRPS11, L3MBTL4, ZNF292, CFDP1, MGAT5, PTCHD1, KL, RBMX2, ZSCAN23, ENTREP1, IL12B, FEZF1, SETD4, DPPA2, ADAM23, SPC25, SGK1, FAM9C, KCNJ16, ASCL1, RAB12, OR13C3, LOC100533997, RWDD3, TMED8, PI15, BLNK, CAMK1G, SEMA6A, HRK, TBCK, LNX1, TSC22D1
Column: pone.0173723.s006.xlsx-D_AML_A_CD34-Gene_3
Caption: **S5 Table**  dLOCKs.This file contains ten tables labeled A–J.(XLSX)  Click here for additional data file

Genes (46): SETSIP, GPR119, GZMK, PAH, KRTAP19-5, MAK, OR6M1, AP4B1, MMP1, RBM47, OR52R1, KCNIP1, LYPD3, CBR3, HOXC4, H1-3, IL17A, OR11L1, SPANXA1, ERICH2, GPRASP3, SCGN, PAPPA, OAS3, DET1, PPEF1, DAPL1, ABCA8, CHST6, OR2D2, HOXC10, KRT25, BTN1A1, LRRC55, ACMSD, HEPN1, MT1M, G6PC2, CNGA2, OR5M3, SMC2, DLGAP1, AOPEP, PAX6, ARHGAP28, HBB
Column: pone.0173723.s006.xlsx-D_AML_A_CD34-Gene_4
Caption: **S5 Table**  dLOCKs.This file contains ten tables labeled A–J.(XLSX)  Click here for additional data file

Genes (28): GCM2, DUSP11, MT1E, OR51G1, GRAMD1B, KRT222, CFAP276, C9orf152, OR2D3, HOXC13, KRTAP19-2, TLR7, ELP4, DPPA4, RS1, OR8U3, SPANXA2, OR2M5, POU5F1B, HBE1, OSBP, H2BC1, PSG9, DCLRE1B, OR13C8, FBP1, GPRASP2, SERP2
Column: pone.0173723.s006.xlsx-D_AML_A_CD34-Gene_5
Caption: **S5 Table**  dLOCKs.This file contains ten tables labeled A–J.(XLSX)  Click here for additional data file

Genes (20): OR6A2, KRTAP15-1, OR51T1, SPANXC, OR6X1, ARMCX5-GPRASP2, OR5A1, FBP2, CD177, PRPS2, PTPRM, HOXC12, OR2M4, OR5M1, PTPN3, GABRE, OR13F1, MT1F, C12orf42, H2AC1
Column: pone.0173723.s006.xlsx-D_AML_A_CD34-Unnamed_24
Caption: **S5 Table**  dLOCKs.This file contains ten tables labeled A–J.(XLSX)  Click here for additional data file

Genes (15): TEX101, OR2AG2, MT1A, HOXD3, OR2L5, H3C7, TLR8, FATE1, OR51A7, GPRASP1, BTN2A2, ARHGAP28, SCN3B, CLDN8, OR9G9
Column: pone.0173723.s006.xlsx-D_AML_A_CD34-Unnamed_27
Caption: **S5 Table**  dLOCKs.This file contains ten tables labeled A–J.(XLSX)  Click here for additional data file

Genes (11): OR2AG1, OR9G4, GABRA3, NT5DC3, MTX2, OR2L2, KRTAP19-3, MT1B, TMEM225, BTN2A1, H3C8
Column: pone.0173723.s006.xlsx-D_AML_A_CD34-Unnamed_30
Caption: **S5 Table**  dLOCKs.This file contains ten tables labeled A–J.(XLSX)  Click here for additional data file

Genes (5): KRTAP19-1, OR5AR1, H3C6, TRIM58, SPANXD
Column: pone.0173723.s006.xlsx-D_AML_A_CD34-Unnamed_33
Caption: **S5 Table**  dLOCKs.This file contains ten tables labeled A–J.(XLSX)  Click here for additional data file

Genes (7): PSG8, OR9G1, PASD1, OR2T8, KRTAP13-4, H2AC8, LDOC1
Column: pone.0173723.s006.xlsx-D_AML_A_CD34-Unnamed_36
Caption: **S5 Table**  dLOCKs.This file contains ten tables labeled A–J.(XLSX)  Click here for additional data file

Genes (5): KRTAP13-1, OR5M10, PSG7, H2BC9, OR2M2
Column: pone.0173723.s006.xlsx-D_AML_A_CD34-Unnamed_39
Caption: **S5 Table**  dLOCKs.This file contains ten tables labeled A–J.(XLSX)  Click here for additional data file

Paper: PMC5354391 (part 4 of 19)
